Paper: PMC12072282
Source: Rummagene, which extracts columns of genes from supplementary tables. Genes are given as human symbols even where the study used another organism, and not in the table's order.

Column: ijms-26-04339.nxml-Table_7-Target
Genes (10): BRD2, BTN1A1, CCL28, CYTL1, DEFB4A, IGFBP1, MSMB, NCAN, PZP, SAA1

Column: ijms-26-04339.nxml-Table_7-Entrez_Gene_Symbol
Genes (13): BTN1A1, CCL28, CYTL1, DAZAP1, DEFB4A, IGFBP1, KLK3, MSMB, NCAN, PZP, SAA1, SPINT3, TAPBPL
